Paper: PMC8523560
Gene lists read by software from the paper's tables and supplementary files (Rummagene). Names were converted to human gene symbols, whatever the organism studied; row order is not kept.

Column: 41467_2021_26258_MOESM6_ESM.xlsx-Hits_screen-Gene_name
Caption: a Composition of the hEPI9 library. b Illustration of the human HNRPA2B1-CBX**3**  Supplementary Dataset 3
Genes (700): ACTL6A, ACTL6B, ACTR5, ADA, ADAR, ADPRH, ADPRS, AFF1, AFF4, AICDA, AIRE, AKAP1, AKAP8, ALKBH2, ALKBH8, APBB1, APOBEC2, APOBEC3B, APOBEC4, ARID1B, ARID2, ARID4A, ARID4B, ARIH2, ASAP1, ASCC3, ASF1A, ASF1B, ASH1L, ASH2L, ASMT, ASXL2, ATAD2, ATAD2B, ATAT1, ATF2, ATM, ATRX, ATXN3, ATXN7L3, AURKA, AURKB, BABAM1, BABAM2, BANP, BAP1, BAZ1A, BAZ1B, BAZ2A, BAZ2B, BCL6, BCOR, BCORL1, BDP1, BLM, BOP1, BPTF, BRCA1, BRCA2, BRD10, BRD2, BRD3, BRD4, BRD7, BRD8, BRD9, BRDT, BRIP1, BRPF1, BRPF3, BRWD1, BRWD3, BTAF1, C14orf93, CALCOCO1, CAMKMT, CARM1, CBL, CBX1, CBX3, CBX4, CBX5, CBX7, CBX8, CDA, CDC34, CDC6, CDCA7L, CDK2AP1, CDK3, CDK9, CDY1, CDY1B, CDY2A, CDY2B, CDYL, CDYL2, CHAF1A, CHAF1B, CHD1, CHD1L, CHD2, CHD3, CHD4, CHD5, CHD6, CHD7, CHD9, CHUK, CLOCK, COMMD3-BMI1, COP1, COQ5, CRAMP1, CREBBP, CSNK2A1, CSNK2B, CSTL1, CTSV, CUX1, CXXC1, CXXC5, DCTD, DDB1, DDX1, DDX11, DDX17, DDX19A, DDX19B, DDX21, DDX23, DDX24, DDX25, DDX27, DDX28, DDX31, DDX3X, DDX3Y, DDX4, DDX41, DDX43, DDX46, DDX47, DDX49, DDX5, DDX50, DDX51, DDX52, DDX53, DDX54, DDX55, DDX56, DDX6, DDX60, DDX60L, DHX15, DHX16, DHX29, DHX30, DHX32, DHX33, DHX34, DHX36, DHX40, DHX58, DHX8, DMAP1, DMTF1, DNAJC1, DNAJC2, DNMT1, DNMT3A, DNMT3B, DNMT3L, DOT1L, DPF1, DPF2, DPY30, DQX1, DTX3L, DZIP3, ECE2, EDF1, EED, EEF1AKMT2, EHMT1, EID1, EIF4A1, EIF4A2, ELP1, ELP2, ELP3, ELP4, EMG1, EMSY, ENY2, EP300, EPC1, EPC2, EPOP, ERCC2, ERCC3, ERCC6, ERCC6L2, ERG, ESCO1, ESCO2, ETFBKMT, EYA1, EYA2, EZH1, EZH2, FABP1, FANCM, FBXL19, FBXO10, FBXO11, FBXO17, FBXO44, FBXW9, FEN1, FIZ1, FKBP2, FKBP5, FLYWCH1, FMR1, FOXA1, FTSJ3, FUBP3, FXR1, FXR2, GADD45A, GADD45B, GATAD2A, GDAP2, GLI1, GLI3, GLYR1, GON4L, GTF2B, GTF2F1, GTF2H1, GTF3C4, H2AZ1, HASPIN, HAT1, HCFC1, HDAC1, HDAC10, HDAC4, HDAC5, HDAC6, HDAC7, HDAC8, HDGF, HDGFL2, HDGFL3, HELLS, HELQ, HFM1, HIF1AN, HIRA, HJURP, HMG20A, HMGA1, HMGA2, HMGN2, HMGN3, HNRNPA0, HNRNPA1, HNRNPA2B1, HOMEZ, HOXC11, HPRT1, HR, HSPBAP1, IGHMBP2, ING4, ING5, INMT, INO80, INO80C, INO80D, INO80E, IWS1, JADE2, JADE3, JAK2, JARID2, JMJD1C, JMJD4, JMJD6, JMJD7-PLA2G4B, JMJD8, JUNB, KANSL1, KAT2A, KAT2B, KAT5, KAT6A, KAT6B, KAT8, KDM2A, KDM3A, KDM3B, KDM4B, KDM4C, KDM4E, KDM5A, KDM5B, KDM5C, KDM6A, KDM6B, KDM7A, KDM8, KEAP1, KIAA1958, KIF22, KLF1, KLHDC3, KMT2A, KMT2E, KMT5A, KMT5B, KMT5C, L3MBTL1, L3MBTL2, L3MBTL3, L3MBTL4, LBR, LCOR, LMNB1, LMNB2, LNX1, MACROD1, MACROD2, MAEL, MARCHF5, MBD1, MBD2, MBD3, MBD4, MBD5, MBD6, MBTD1, MCM2, MCM3, MCM5, MCM6, MCRS1, MDC1, MECOM, MED1, MEN1, METTL13, METTL2A, METTL2B, METTL6, METTL8, MIER1, MIER2, MIS12, MIS18A, MIS18BP1, MKRN1, MLH3, MLLT10, MLLT6, MORC1, MORC2, MORC3, MORC4, MORF4L1, MORF4L2, MPHOSPH8, MSL2, MSL3, MTA2, MTA3, MTERF1, MTF2, MTR, MTREX, MYB, MYBL1, MYBL2, MYSM1, NAA10, NAA15, NAA60, NAP1L1, NAP1L2, NAP1L3, NAT10, NBN, NCOA1, NCOA6, NCOR1, NCOR2, NEDD4L, NEK6, NEK9, NFRKB, NNMT, NOC2L, NOP2, NR0B2, NR2C1, NSD1, NSD2, NSD3, NSUN2, NSUN3, NSUN4, NSUN5, NSUN6, NSUN7, NTMT1, NTMT2, NUFIP1, OARD1, OGA, OGT, OIP5, ORC1, ORC2, PADI1, PADI3, PADI6, PARP1, PARP11, PARP12, PARP14, PARP15, PARP16, PARP3, PARP4, PARP8, PARP9, PAX5, PAX6, PAX9, PAXIP1, PBRM1, PBX1, PCGF1, PCGF2, PCGF5, PCGF6, PHC2, PHF1, PHF10, PHF11, PHF13, PHF19, PHF2, PHF20, PHF20L1, PHF21B, PHF23, PHF5A, PHF6, PHF8, PHRF1, PIAS1, PIAS2, PKN1, PKNOX1, PNMT, POGZ, POLQ, POLR1B, POLR2B, PPARGC1A, PPIB, PPP4C, PRDM1, PRDM10, PRDM13, PRDM14, PRDM16, PRDM2, PRDM4, PRDM5, PRDM6, PRDM7, PRDM8, PRDM9, PRKAA2, PRKCB, PRKCD, PRKDC, PRMT1, PRMT3, PRMT5, PRMT6, PRMT7, PRMT8, PWWP2B, PWWP3B, RAD18, RAG1, RAG2, RAI1, RB1, RBBP4, RBBP5, RBBP7, RBL1, RBL2, RC3H1, RCBTB1, RCOR1, RCOR2, RCOR3, RECQL4, RERE, RFX4, RFXANK, RFXAP, RIGI, RING1, RIOX1, RIOX2, RNF168, RNF17, RNF2, RNF20, RPA1, RPA3, RPS6KA3, RPS6KA4, RPS6KA5, RTEL1, RUVBL1, SAP18, SAP25, SAP30, SATB1, SBNO1, SCMH1, SCML2, SCML4, SETD1A, SETD1B, SETD2, SETD3, SETD4, SETD5, SETD6, SETD7, SETDB1, SETDB2, SF3B1, SFMBT1, SFMBT2, SGF29, SHPRH, SIAH2, SIK1, SIN3A, SIRT1, SIRT2, SIRT3, SIRT5, SKIC8, SMARCA4, SMARCA5, SMARCAD1, SMARCB1, SMARCC1, SMARCD1, SMARCE1, SMNDC1, SMYD1, SMYD3, SMYD4, SMYD5, SNAPC4, SND1, SNRNP200, SOX10, SOX15, SP110, SP140, SRC, SSRP1, STAT5B, SUDS3, SUPT16H, SUPV3L1, SUV39H1, SVEP1, TADA1, TADA2B, TADA3, TAF1, TAF10, TAF12, TAF1L, TAF3, TAF9, TAF9B, TBL1X, TCEA1, TCF19, TCP1, TDG, TDRD1, TDRD10, TDRD3, TDRD5, TDRD6, TDRD7, TERB1, TET3, TFPT, TIPARP, TLE1, TLE4, TLK1, TMPO, TMT1A, TMT1B, TNKS, TNRC18, TOX4, TP53BP1, TRERF1, TRIM13, TRIM24, TRIM28, TRIM33, TRIM37, TRIM5, TRIM66, TSPYL2, TSSK6, TTF1, TTF2, UBA1, UBA7, UBE2B, UBE2E1, UBE2E3, UBE2I, UBE2N, UBE2Q2, UBE3A, UBR1, UBR2, UBR4, UBR5, UBR7, UCHL5, UHRF1, UHRF2, UIMC1, USP13, USP16, USP17L5, USP21, USP27X, USP3, USP46, USP51, USP7, UTY, VCPKMT, VRK2, WDR5, WDR77, WDR82, WNT5A, WRN, YBX2, YEATS4, YTHDC2, YWHAQ, YY1, ZAR1, ZBED5, ZBTB12, ZBTB21, ZBTB33, ZBTB40, ZBTB9, ZC3HAV1, ZCWPW2, ZFP57, ZGPAT, ZHX1, ZKSCAN2, ZMYM3, ZMYND11, ZMYND8, ZNF541, ZRANB3, ZSCAN21, ZZZ3

Column: 41467_2021_26258_MOESM6_ESM.xlsx-Roast_output-GeneID
Caption: a Composition of the hEPI9 library. b Illustration of the human HNRPA2B1-CBX**3**  Supplementary Dataset 3
Genes (906): ABRAXAS1, ABRAXAS2, ACTL6A, ACTL6B, ACTR5, ADA, ADAR, ADPRH, ADPRS, AEBP2, AFF1, AFF4, AICDA, AIRE, AKAP1, AKAP8, ALKBH2, ALKBH3, ALKBH8, APBB1, APOBEC2, APOBEC3B, APOBEC4, ARID1A, ARID1B, ARID2, ARID4A, ARID4B, ARIH2, ART1, AS3MT, ASAP1, ASCC3, ASF1A, ASF1B, ASH1L, ASH2L, ASMT, ASXL1, ASXL2, ASXL3, ATAD2, ATAD2B, ATAT1, ATF2, ATM, ATOH1, ATR, ATRX, ATXN3, ATXN7, ATXN7L3, AURKA, AURKB, BABAM1, BABAM2, BACC1, BAHCC1, BAHD1, BANP, BAP1, BAZ1A, BAZ1B, BAZ2A, BAZ2B, BCL6, BCOR, BCORL1, BDP1, BLM, BMI1, BOP1, BPTF, BRCA1, BRCA2, BRCC3, BRD1, BRD10, BRD2, BRD3, BRD4, BRD7, BRD8, BRD9, BRDT, BRIP1, BRPF1, BRPF3, BRWD1, BRWD3, BTAF1, BUB3, BUD23, C14orf93, CALCOCO1, CAMK4, CAMKMT, CARM1, CBL, CBX1, CBX2, CBX3, CBX4, CBX5, CBX6, CBX7, CBX8, CDA, CDC34, CDC5L, CDC6, CDCA7L, CDK17, CDK2AP1, CDK3, CDK5, CDK9, CDY1, CDY1B, CDY2A, CDY2B, CDYL, CDYL2, CECR2, CHAF1A, CHAF1B, CHD1, CHD1L, CHD2, CHD3, CHD4, CHD5, CHD6, CHD7, CHD8, CHD9, CHRAC1, CHUK, CLOCK, COMMD3-BMI1, COP1, COQ3, COQ5, CRAMP1, CREBBP, CSKMT, CSNK2A1, CSNK2B, CSTL1, CTSV, CUX1, CXXC1, CXXC4, CXXC5, DAXX, DCTD, DDB1, DDX1, DDX10, DDX11, DDX17, DDX18, DDX19A, DDX19B, DDX20, DDX21, DDX23, DDX24, DDX25, DDX27, DDX28, DDX31, DDX39A, DDX39B, DDX3X, DDX3Y, DDX4, DDX41, DDX42, DDX43, DDX46, DDX47, DDX49, DDX5, DDX50, DDX51, DDX52, DDX53, DDX54, DDX55, DDX56, DDX59, DDX6, DDX60, DDX60L, DHX15, DHX16, DHX29, DHX30, DHX32, DHX33, DHX34, DHX35, DHX36, DHX37, DHX38, DHX40, DHX57, DHX58, DHX8, DHX9, DIDO1, DMAP1, DMTF1, DNA2, DNAJC1, DNAJC2, DNMT1, DNMT3A, DNMT3B, DNMT3L, DOT1L, DPF1, DPF2, DPF3, DPY30, DQX1, DTX3L, DZIP3, ECE2, EDF1, EED, EEF1AKMT2, EHMT1, EHMT2, EID1, EIF4A1, EIF4A2, EIF4A3, ELP1, ELP2, ELP3, ELP4, EMG1, EMSY, ENY2, EP300, EP400, EPC1, EPC2, EPOP, ERCC2, ERCC3, ERCC5, ERCC6, ERCC6L, ERCC6L2, ERG, ESCO1, ESCO2, ETFBKMT, EYA1, EYA2, EZH1, EZH2, FABP1, FANCM, FBXL19, FBXO10, FBXO11, FBXO17, FBXO44, FBXW9, FEN1, FIZ1, FKBP1A, FKBP2, FKBP5, FLYWCH1, FMR1, FOXA1, FTSJ3, FUBP3, FUS, FXR1, FXR2, G2E3, GADD45A, GADD45B, GATAD2A, GATAD2B, GDAP2, GLI1, GLI3, GLYR1, GON4L, GPS2, GTF2B, GTF2F1, GTF2H1, GTF3C4, GTF3C5, H2AZ1, HASPIN, HAT1, HCFC1, HDAC1, HDAC10, HDAC11, HDAC2, HDAC3, HDAC4, HDAC5, HDAC6, HDAC7, HDAC8, HDAC9, HDGF, HDGFL1, HDGFL2, HDGFL3, HELLS, HELQ, HFM1, HIF1AN, HIRA, HJURP, HLTF, HMG20A, HMG20B, HMGA1, HMGA2, HMGN1, HMGN2, HMGN3, HMGN4, HMGN5, HNRNPA0, HNRNPA1, HNRNPA2B1, HOMEZ, HOXC11, HPRT1, HR, HSPBAP1, HUWE1, IFIH1, IGHMBP2, ING1, ING2, ING3, ING4, ING5, INMT, INO80, INO80B, INO80C, INO80D, INO80E, INTS12, IWS1, JADE1, JADE2, JADE3, JAK2, JARID2, JMJD1C, JMJD4, JMJD6, JMJD7-PLA2G4B, JMJD8, JUNB, KANSL1, KAT2A, KAT2B, KAT5, KAT6A, KAT6B, KAT7, KAT8, KDM1A, KDM1B, KDM2A, KDM2B, KDM3A, KDM3B, KDM4A, KDM4B, KDM4C, KDM4D, KDM4E, KDM5A, KDM5B, KDM5C, KDM5D, KDM6A, KDM6B, KDM7A, KDM8, KEAP1, KIAA1958, KIF22, KLF1, KLHDC3, KMT2A, KMT2C, KMT2E, KMT5A, KMT5B, KMT5C, L3MBTL1, L3MBTL2, L3MBTL3, L3MBTL4, LBR, LCOR, LMNA, LMNB1, LMNB2, LNX1, LRWD1, MACROD1, MACROD2, MAEL, MAP3K12, MBD1, MBD2, MBD3, MBD4, MBD5, MBD6, MBTD1, MCM2, MCM3, MCM4, MCM5, MCM6, MCM7, MCRS1, MDC1, MEAF6, MECOM, MECP2, MED1, MEN1, METTL13, METTL27, METTL2A, METTL2B, METTL6, METTL8, MGMT, MIDEAS, MIER1, MIER2, MIER3, MIS12, MIS18A, MIS18BP1, MKRN1, MLH3, MLLT10, MLLT6, MORC1, MORC2, MORC3, MORC4, MORF4L1, MORF4L2, MPHOSPH8, MRGBP, MSH6, MSL2, MSL3, MTA1, MTA2, MTA3, MTERF1, MTF2, MTR, MTREX, MYB, MYBL1, MYBL2, MYPOP, MYSM1, NAA10, NAA15, NAA60, NAP1L1, NAP1L2, NAP1L3, NAT10, NBN, NCOA1, NCOA3, NCOA6, NCOR1, NCOR2, NDUFAF5, NEDD4L, NEK6, NEK9, NFRKB, NNMT, NOC2L, NONO, NOP2, NR0B2, NR2C1, NSD1, NSD2, NSD3, NSUN2, NSUN3, NSUN4, NSUN5, NSUN6, NSUN7, NTMT1, NTMT2, NUFIP1, OARD1, OGA, OGT, OIP5, ORC1, ORC2, PADI1, PADI2, PADI3, PADI4, PADI6, PAG1, PAGR1, PARG, PARP1, PARP10, PARP11, PARP12, PARP14, PARP15, PARP16, PARP2, PARP3, PARP4, PARP6, PARP8, PARP9, PAX5, PAX6, PAX9, PAXIP1, PBRM1, PBX1, PCGF1, PCGF2, PCGF5, PCGF6, PCMT1, PHC1, PHC2, PHC3, PHF1, PHF10, PHF11, PHF12, PHF13, PHF14, PHF19, PHF2, PHF20, PHF20L1, PHF21A, PHF21B, PHF23, PHF3, PHF5A, PHF6, PHF7, PHF8, PHIP, PHRF1, PIAS1, PIAS2, PKN1, PKNOX1, PNMT, POGZ, POLE3, POLQ, POLR1B, POLR2B, PPARGC1A, PPIB, PPP4C, PRDM1, PRDM10, PRDM11, PRDM12, PRDM13, PRDM14, PRDM15, PRDM16, PRDM2, PRDM4, PRDM5, PRDM6, PRDM7, PRDM8, PRDM9, PRKAA1, PRKAA2, PRKCB, PRKCD, PRKDC, PRMT1, PRMT2, PRMT3, PRMT5, PRMT6, PRMT7, PRMT8, PRMT9, PSD3, PSIP1, PWWP2B, PWWP3B, PYGO1, PYGO2, RAD18, RAD54L2, RAG1, RAG2, RAI1, RB1, RBBP4, RBBP5, RBBP7, RBL1, RBL2, RC3H1, RCBTB1, RCOR1, RCOR2, RCOR3, RECQL, RECQL4, RECQL5, RERE, REST, RFX4, RFX5, RFXANK, RFXAP, RIGI, RING1, RIOX1, RIOX2, RNF168, RNF17, RNF2, RNF20, RNF217, RNF40, RNF8, RPA1, RPA3, RPH3A, RPS19BP1, RPS6KA3, RPS6KA4, RPS6KA5, RSF1, RTEL1, RUNX1, RUVBL1, RUVBL2, SAP130, SAP18, SAP25, SAP30, SAP30L, SATB1, SBNO1, SCMH1, SCML2, SCML4, SETD1A, SETD1B, SETD2, SETD3, SETD4, SETD5, SETD6, SETD7, SETDB1, SETDB2, SETMAR, SF3B1, SFMBT1, SFMBT2, SGF29, SHPRH, SIAH2, SIK1, SIN3A, SIN3B, SIRT1, SIRT2, SIRT3, SIRT4, SIRT5, SIRT6, SIRT7, SKIC2, SKIC8, SLK, SMARCA1, SMARCA2, SMARCA4, SMARCA5, SMARCAD1, SMARCAL1, SMARCB1, SMARCC1, SMARCC2, SMARCD1, SMARCD2, SMARCD3, SMARCE1, SMN1, SMN2, SMNDC1, SMYD1, SMYD2, SMYD3, SMYD4, SMYD5, SNAPC4, SND1, SNRNP200, SOX10, SOX15, SP100, SP110, SP140, SP140L, SRC, SRCAP, SSRP1, STAT5B, STK31, SUB1, SUDS3, SUPT16H, SUPT7L, SUPV3L1, SUV39H1, SUV39H2, SUZ12, SVEP1, TADA1, TADA2A, TADA2B, TADA3, TAF1, TAF10, TAF12, TAF1L, TAF3, TAF5L, TAF6L, TAF9, TAF9B, TBL1X, TBL1XR1, TBL1Y, TCEA1, TCF19, TCF20, TCP1, TDG, TDRD1, TDRD10, TDRD12, TDRD3, TDRD5, TDRD6, TDRD7, TDRD9, TDRKH, TERB1, TERF1, TET1, TET2, TET3, TFPT, TIPARP, TLE1, TLE4, TLK1, TLK2, TMPO, TMT1A, TMT1B, TNKS, TNKS2, TNRC18, TOX4, TP53BP1, TRDMT1, TRERF1, TRIM13, TRIM24, TRIM28, TRIM33, TRIM37, TRIM5, TRIM66, TRRAP, TSPYL2, TSSK6, TTF1, TTF2, UBA1, UBA7, UBE2A, UBE2B, UBE2C, UBE2E1, UBE2E3, UBE2I, UBE2M, UBE2N, UBE2Q2, UBE3A, UBE4A, UBR1, UBR2, UBR3, UBR4, UBR5, UBR7, UCHL5, UHRF1, UHRF2, UIMC1, USF2, USP12, USP13, USP16, USP17L5, USP21, USP22, USP27X, USP3, USP35, USP46, USP51, USP7, UTP3, UTY, VCPKMT, VPS72, VRK2, WDR5, WDR77, WDR82, WIZ, WNT5A, WRN, YBX2, YEATS4, YTHDC2, YWHAQ, YY1, ZAR1, ZBED5, ZBTB12, ZBTB21, ZBTB33, ZBTB40, ZBTB9, ZC3HAV1, ZCWPW1, ZCWPW2, ZFP57, ZGPAT, ZHX1, ZHX2, ZHX3, ZKSCAN2, ZMYM2, ZMYM3, ZMYND11, ZMYND8, ZNF451, ZNF519, ZNF541, ZNF740, ZNF787, ZRANB3, ZSCAN20, ZSCAN21, ZZZ3

Column: 41467_2021_26258_MOESM4_ESM.xlsx-Sheet1-GeneSymbol
Caption: motivated us to search for potential combinatorial drug targets. As AZA is a chromatin-modifying agent**1**  Supplementary Dataset 1
Genes (907): ABRAXAS1, ABRAXAS2, ACTL6A, ACTL6B, ACTR5, ADA, ADAR, ADPRH, ADPRS, AEBP2, AFF1, AFF4, AICDA, AIRE, AKAP1, AKAP8, ALKBH2, ALKBH3, ALKBH8, APBB1, APOBEC2, APOBEC3B, APOBEC4, ARID1A, ARID1B, ARID2, ARID4A, ARID4B, ARIH2, ART1, AS3MT, ASAP1, ASCC3, ASF1A, ASF1B, ASH1L, ASH2L, ASMT, ASXL1, ASXL2, ASXL3, ATAD2, ATAD2B, ATAT1, ATF2, ATM, ATOH1, ATR, ATRX, ATXN3, ATXN7, ATXN7L3, AURKA, AURKB, BABAM1, BABAM2, BACC1, BAHCC1, BAHD1, BANP, BAP1, BAZ1A, BAZ1B, BAZ2A, BAZ2B, BCL6, BCOR, BCORL1, BDP1, BLM, BMI1, BOP1, BPTF, BRCA1, BRCA2, BRCC3, BRD1, BRD10, BRD2, BRD3, BRD4, BRD7, BRD8, BRD9, BRDT, BRIP1, BRPF1, BRPF3, BRWD1, BRWD3, BTAF1, BUB3, BUD23, C14orf93, CALCOCO1, CAMK4, CAMKMT, CARM1, CBL, CBX1, CBX2, CBX3, CBX4, CBX5, CBX6, CBX7, CBX8, CDA, CDC34, CDC5L, CDC6, CDCA7L, CDK17, CDK2AP1, CDK3, CDK5, CDK9, CDY1, CDY1B, CDY2A, CDY2B, CDYL, CDYL2, CECR2, CHAF1A, CHAF1B, CHD1, CHD1L, CHD2, CHD3, CHD4, CHD5, CHD6, CHD7, CHD8, CHD9, CHRAC1, CHUK, CLOCK, COMMD3-BMI1, COP1, COQ3, COQ5, CRAMP1, CREBBP, CSKMT, CSNK2A1, CSNK2B, CSTL1, CTSV, CUX1, CXXC1, CXXC4, CXXC5, DAXX, DCTD, DDB1, DDX1, DDX10, DDX11, DDX17, DDX18, DDX19A, DDX19B, DDX20, DDX21, DDX23, DDX24, DDX25, DDX27, DDX28, DDX31, DDX39A, DDX39B, DDX3X, DDX3Y, DDX4, DDX41, DDX42, DDX43, DDX46, DDX47, DDX49, DDX5, DDX50, DDX51, DDX52, DDX53, DDX54, DDX55, DDX56, DDX59, DDX6, DDX60, DDX60L, DHX15, DHX16, DHX29, DHX30, DHX32, DHX33, DHX34, DHX35, DHX36, DHX37, DHX38, DHX40, DHX57, DHX58, DHX8, DHX9, DIDO1, DMAP1, DMTF1, DNA2, DNAJC1, DNAJC2, DNMT1, DNMT3A, DNMT3B, DNMT3L, DOT1L, DPF1, DPF2, DPF3, DPY30, DQX1, DTX3L, DZIP3, ECE2, EDF1, EED, EEF1AKMT2, EHMT1, EHMT2, EID1, EIF4A1, EIF4A2, EIF4A3, ELP1, ELP2, ELP3, ELP4, EMG1, EMSY, ENY2, EP300, EP400, EPC1, EPC2, EPOP, ERCC2, ERCC3, ERCC5, ERCC6, ERCC6L, ERCC6L2, ERG, ESCO1, ESCO2, ETFBKMT, EYA1, EYA2, EZH1, EZH2, FABP1, FANCM, FBXL19, FBXO10, FBXO11, FBXO17, FBXO44, FBXW9, FEN1, FIZ1, FKBP1A, FKBP2, FKBP5, FLYWCH1, FMR1, FOXA1, FTSJ3, FUBP3, FUS, FXR1, FXR2, G2E3, GADD45A, GADD45B, GATAD2A, GATAD2B, GDAP2, GLI1, GLI3, GLYR1, GON4L, GPS2, GTF2B, GTF2F1, GTF2H1, GTF3C4, GTF3C5, H2AZ1, HASPIN, HAT1, HCFC1, HDAC1, HDAC10, HDAC11, HDAC2, HDAC3, HDAC4, HDAC5, HDAC6, HDAC7, HDAC8, HDAC9, HDGF, HDGFL1, HDGFL2, HDGFL3, HELLS, HELQ, HFM1, HIF1AN, HIRA, HJURP, HLTF, HMG20A, HMG20B, HMGA1, HMGA2, HMGN1, HMGN2, HMGN3, HMGN4, HMGN5, HNRNPA0, HNRNPA1, HNRNPA2B1, HOMEZ, HOXC11, HPRT1, HR, HSPBAP1, HUWE1, IFIH1, IGHMBP2, ING1, ING2, ING3, ING4, ING5, INMT, INO80, INO80B, INO80C, INO80D, INO80E, INTS12, IWS1, JADE1, JADE2, JADE3, JAK2, JARID2, JMJD1C, JMJD4, JMJD6, JMJD7-PLA2G4B, JMJD8, JUNB, KANSL1, KAT2A, KAT2B, KAT5, KAT6A, KAT6B, KAT7, KAT8, KDM1A, KDM1B, KDM2A, KDM2B, KDM3A, KDM3B, KDM4A, KDM4B, KDM4C, KDM4D, KDM4E, KDM5A, KDM5B, KDM5C, KDM5D, KDM6A, KDM6B, KDM7A, KDM8, KEAP1, KIAA1958, KIF22, KLF1, KLHDC3, KMT2A, KMT2C, KMT2E, KMT5A, KMT5B, KMT5C, L3MBTL1, L3MBTL2, L3MBTL3, L3MBTL4, LBR, LCOR, LMNA, LMNB1, LMNB2, LNX1, LRWD1, MACROD1, MACROD2, MAEL, MAP3K12, MARCHF5, MBD1, MBD2, MBD3, MBD4, MBD5, MBD6, MBTD1, MCM2, MCM3, MCM4, MCM5, MCM6, MCM7, MCRS1, MDC1, MEAF6, MECOM, MECP2, MED1, MEN1, METTL13, METTL27, METTL2A, METTL2B, METTL6, METTL8, MGMT, MIDEAS, MIER1, MIER2, MIER3, MIS12, MIS18A, MIS18BP1, MKRN1, MLH3, MLLT10, MLLT6, MORC1, MORC2, MORC3, MORC4, MORF4L1, MORF4L2, MPHOSPH8, MRGBP, MSH6, MSL2, MSL3, MTA1, MTA2, MTA3, MTERF1, MTF2, MTR, MTREX, MYB, MYBL1, MYBL2, MYPOP, MYSM1, NAA10, NAA15, NAA60, NAP1L1, NAP1L2, NAP1L3, NAT10, NBN, NCOA1, NCOA3, NCOA6, NCOR1, NCOR2, NDUFAF5, NEDD4L, NEK6, NEK9, NFRKB, NNMT, NOC2L, NONO, NOP2, NR0B2, NR2C1, NSD1, NSD2, NSD3, NSUN2, NSUN3, NSUN4, NSUN5, NSUN6, NSUN7, NTMT1, NTMT2, NUFIP1, OARD1, OGA, OGT, OIP5, ORC1, ORC2, PADI1, PADI2, PADI3, PADI4, PADI6, PAG1, PAGR1, PARG, PARP1, PARP10, PARP11, PARP12, PARP14, PARP15, PARP16, PARP2, PARP3, PARP4, PARP6, PARP8, PARP9, PAX5, PAX6, PAX9, PAXIP1, PBRM1, PBX1, PCGF1, PCGF2, PCGF5, PCGF6, PCMT1, PHC1, PHC2, PHC3, PHF1, PHF10, PHF11, PHF12, PHF13, PHF14, PHF19, PHF2, PHF20, PHF20L1, PHF21A, PHF21B, PHF23, PHF3, PHF5A, PHF6, PHF7, PHF8, PHIP, PHRF1, PIAS1, PIAS2, PKN1, PKNOX1, PNMT, POGZ, POLE3, POLQ, POLR1B, POLR2B, PPARGC1A, PPIB, PPP4C, PRDM1, PRDM10, PRDM11, PRDM12, PRDM13, PRDM14, PRDM15, PRDM16, PRDM2, PRDM4, PRDM5, PRDM6, PRDM7, PRDM8, PRDM9, PRKAA1, PRKAA2, PRKCB, PRKCD, PRKDC, PRMT1, PRMT2, PRMT3, PRMT5, PRMT6, PRMT7, PRMT8, PRMT9, PSD3, PSIP1, PWWP2B, PWWP3B, PYGO1, PYGO2, RAD18, RAD54L2, RAG1, RAG2, RAI1, RB1, RBBP4, RBBP5, RBBP7, RBL1, RBL2, RC3H1, RCBTB1, RCOR1, RCOR2, RCOR3, RECQL, RECQL4, RECQL5, RERE, REST, RFX4, RFX5, RFXANK, RFXAP, RIGI, RING1, RIOX1, RIOX2, RNF168, RNF17, RNF2, RNF20, RNF217, RNF40, RNF8, RPA1, RPA3, RPH3A, RPS19BP1, RPS6KA3, RPS6KA4, RPS6KA5, RSF1, RTEL1, RUNX1, RUVBL1, RUVBL2, SAP130, SAP18, SAP25, SAP30, SAP30L, SATB1, SBNO1, SCMH1, SCML2, SCML4, SETD1A, SETD1B, SETD2, SETD3, SETD4, SETD5, SETD6, SETD7, SETDB1, SETDB2, SETMAR, SF3B1, SFMBT1, SFMBT2, SGF29, SHPRH, SIAH2, SIK1, SIN3A, SIN3B, SIRT1, SIRT2, SIRT3, SIRT4, SIRT5, SIRT6, SIRT7, SKIC2, SKIC8, SLK, SMARCA1, SMARCA2, SMARCA4, SMARCA5, SMARCAD1, SMARCAL1, SMARCB1, SMARCC1, SMARCC2, SMARCD1, SMARCD2, SMARCD3, SMARCE1, SMN1, SMN2, SMNDC1, SMYD1, SMYD2, SMYD3, SMYD4, SMYD5, SNAPC4, SND1, SNRNP200, SOX10, SOX15, SP100, SP110, SP140, SP140L, SRC, SRCAP, SSRP1, STAT5B, STK31, SUB1, SUDS3, SUPT16H, SUPT7L, SUPV3L1, SUV39H1, SUV39H2, SUZ12, SVEP1, TADA1, TADA2A, TADA2B, TADA3, TAF1, TAF10, TAF12, TAF1L, TAF3, TAF5L, TAF6L, TAF9, TAF9B, TBL1X, TBL1XR1, TBL1Y, TCEA1, TCF19, TCF20, TCP1, TDG, TDRD1, TDRD10, TDRD12, TDRD3, TDRD5, TDRD6, TDRD7, TDRD9, TDRKH, TERB1, TERF1, TET1, TET2, TET3, TFPT, TIPARP, TLE1, TLE4, TLK1, TLK2, TMPO, TMT1A, TMT1B, TNKS, TNKS2, TNRC18, TOX4, TP53BP1, TRDMT1, TRERF1, TRIM13, TRIM24, TRIM28, TRIM33, TRIM37, TRIM5, TRIM66, TRRAP, TSPYL2, TSSK6, TTF1, TTF2, UBA1, UBA7, UBE2A, UBE2B, UBE2C, UBE2E1, UBE2E3, UBE2I, UBE2M, UBE2N, UBE2Q2, UBE3A, UBE4A, UBR1, UBR2, UBR3, UBR4, UBR5, UBR7, UCHL5, UHRF1, UHRF2, UIMC1, USF2, USP12, USP13, USP16, USP17L5, USP21, USP22, USP27X, USP3, USP35, USP46, USP51, USP7, UTP3, UTY, VCPKMT, VPS72, VRK2, WDR5, WDR77, WDR82, WIZ, WNT5A, WRN, YBX2, YEATS4, YTHDC2, YWHAQ, YY1, ZAR1, ZBED5, ZBTB12, ZBTB21, ZBTB33, ZBTB40, ZBTB9, ZC3HAV1, ZCWPW1, ZCWPW2, ZFP57, ZGPAT, ZHX1, ZHX2, ZHX3, ZKSCAN2, ZMYM2, ZMYM3, ZMYND11, ZMYND8, ZNF451, ZNF519, ZNF541, ZNF740, ZNF787, ZRANB3, ZSCAN20, ZSCAN21, ZZZ3

Column: 41467_2021_26258_MOESM5_ESM.xlsx-shRNA_sequences-GeneSymbol
Caption: subtypes such as FLT3 internal tandem repeats, an MLL-AF9 fusion and mutations in CBL, KMT**2**  Supplementary Dataset 2
Genes (5): CREBBP, MYB, NAA15, REN, RPA3

Column: 41467_2021_26258_MOESM5_ESM.xlsx-qRT-PCR_primer-shRNA_validation
Caption: subtypes such as FLT3 internal tandem repeats, an MLL-AF9 fusion and mutations in CBL, KMT**2**  Supplementary Dataset 2
Genes (14): CLU, CREBBP, GAPDH, MALSU1, MRPS26, NAA15, POLR1A, POLR1B, POLR1C, POLR1E, POLR3H, RRP1, RRP9, SERPINH1

Column: 41467_2021_26258_MOESM13_ESM.xlsx-Fig_3-Fig_3E_F
Genes (11): CLU, MALSU1, MRPS26, POLR1A, POLR1B, POLR1C, POLR1E, POLR3H, RRP1, RRP9, SERPINH1
